Paper: PMC4075329
Gene lists read by software from the paper's tables and supplementary files (Rummagene). Names were converted to human gene symbols, whatever the organism studied; row order is not kept.

Column: v1.xml-Table_1-Dbl_protein
Genes (46): AKAP13, ALS2, ARHGEF1, ARHGEF10, ARHGEF10L, ARHGEF12, ARHGEF15, ARHGEF16, ARHGEF17, ARHGEF18, ARHGEF19, ARHGEF2, ARHGEF25, ARHGEF26, ARHGEF33, ARHGEF37, ARHGEF38, ARHGEF39, ARHGEF4, BCR, DNMBP, FARP1, FARP2, FGD1, FGD2, FGD3, FGD4, FGD5, FGD6, HAVCR1, MCF2L2, NET1, PLEKHG1, PLEKHG2, PLEKHG3, PLEKHG4, PLEKHG4B, PLEKHG5, PLEKHG6, PLEKHG7, SESTD1, SOS1, SOS2, VAV1, VAV2, VAV3
